Paper: PMC7572562
Source: Rummagene, which extracts columns of genes from supplementary tables. Genes are given as human symbols even where the study used another organism, and not in the table's order.

Column: v1.xml-TABLE_6-Feature_Number
Genes (10): ATP5PF F10 F11 F12 F2 F3 F5 F7 F8 F9
